Paper: PMC11697589
Gene lists read by software from the paper's tables and supplementary files (Rummagene). Names were converted to human gene symbols, whatever the organism studied; row order is not kept.

Column: 9860679.f1.docx-0-Gene_name
Genes (10): ABHD5, ABI3BP, CCBE1, CGNL1, CPQ, GAPDH, ITGA5, RBMS3, RTN4R, TMOD2
